Paper: PMC12002235
Gene lists read by software from the paper's tables and supplementary files (Rummagene). Names were converted to human gene symbols, whatever the organism studied; row order is not kept.

Column: pnas.2426742122.sd01.xlsx-upregulated_LS174T-Unnamed_1
Genes (65): MYCL, KLK15, ANXA13, PGBDF, SLITRK6, HSPA2, SMAD9, NR0B2, BEST3, OR51E1, NTN4, TMEM80, LFNG, AIF1L, TGFBI, GASK1B, MEX3A, BTG2, RASD1, DLL1, CPXM2, TMEM61, DEFA5, PCDHB10, SMOC2, TERT, RETNLB, UTRN, L1TD1, IHH, RGMB, DEFA6, SPINK4, SAXO5, ELAPOR1, SLC6A19, DLL4, JUN, KIF26A, UGT2B15, PROX1, KLK12, HEPACAM2, MUC2, FAM178B, ATOH1, ITPR2, YPEL1, SERPINA1, SOX4, UGT2B17, ADGRB1, ACTL10, MB, DMPK, DACH1, ATOH8, CBFA2T2, KLK3, ID4, VWA5A, ARHGAP23, PLEKHB1, LRP4, NKD1

Column: pnas.2426742122.sd01.xlsx-downregulated_LS174T-Unnamed_1
Genes (71): CCL20, ST3GAL1, ANKRD40CL, EFNB2, HES1, AKR1B10, CDA, CORO2A, DPP4, NOX1, HNF4A, SCIN, TENT2, SLC16A3, COL4A5, IER3, MRPS12, CD70, PCDH1, IGFL2, SLC7A11, PLA2G4A, ETV4, EREG, CYP2J2, ATF3, PRSS1, ADAM19, DDC, SDCBP2, GCNT3, CALB2, KIAA0040, HKDC1, CCND2, PROCR, IL33, CXCL2, VDR, PDLIM7, PRSS3, SLC6A20, GADD45B, PANX2, CXCL8, FOXQ1, FRMD3, MTUS1, APOOL, DUSP6, PLAC8, THRAP3, PRSS2, MALL, CTSE, GPRC5A, TCIM, PLCE1, PLAAT3, ITPRIPL2, VILL, EMP1, OLFM4, CXCL1, ANXA1, TPP1, THSD4, SYNE3, SOD3, FOS, GJB3

Column: pnas.2426742122.sd02.xlsx-TF_list_from_ARACNe-Suplementary_Data_2_Master_regulator_analysis
Genes (1650): FOXO3, ZBTB45, NFATC3, TCF7L2, SREBF1, ZNF415, ZNF665, HMGA2, ZBTB46, ZNF28, ZNF548, ZNF223, PAX9, CREB3L2, ZNF674, PRDM2, NEUROG1, DLX3, ZNF697, BACH1, NPAS3, EGR2, ZBTB9, GFI1, ZNF467, ZNF41, CDX2, ETF1, MYB, KRABD4, TSHZ3, RERE, KLF4, PRDM12, SOX12, FEZF2, ALX3, ZNF700, PHB1, TP63, AEBP1, NR4A1, SALL2, MNX1, UBTF, E2F6, ZNF208, YBX1, CREM, PBX2, PHF6, KLF1, LMO1, PHF20, POU1F1, SHOX2, TPRX1, LMX1A, MED13L, DMBX1, NFKBIE, ZSCAN22, ISX, ZNF512, HOXB6, E2F1, TFDP1, MIER3, ZNF768, ZIC1, YBX3, HIC2, NR5A1, HMGB1, MZF1, TBL1XR1, PRDM13, ZEB1, POU2F3, SNAI2, STAT5B, ZNF875, TNFAIP3, ZNF408, AFF1, CRTC2, ZSCAN12, HOXB1, EBF1, PSMB1, POLR2B, ANKZF1, ZNF652, WT1, ZFP37, ZNF471, ZBTB38, ZDHHC15, FOXH1, ZNF569, ZMYM2, ZNF397, ZNF578, PPARD, ILF2, GTF2IRD2, KLF6, FEZF1, ZFR2, TFAP2E, SOX1, TSHZ2, ZFAND2B, PCGF2, ZFP3, ZNF565, HMGA1, MTA2, ALX1, ZBTB34, OTX2, SOX2, FLI1, GBX1, ZNF236, TLX1, RPA2, ZSCAN2, SOX30, ZNF592, GBX2, ZNF300, IKZF3, FOXR1, MAFF, SOX18, MXI1, ZBTB33, ZNF835, ZMAT2, ZXDC, CERS4, ZNF251, ZDHHC21, IRF4, ATOH7, THRA, CREB5, MAX, ZNF703, SIX6, ZNF443, CREB3, ZNF786, ZSCAN25, ZNF282, ZMYM6, TARDBP, AATF, DNAJC1, ZNF239, ZDHHC13, KLF5, ZNF563, HIC1, KLF2, TBR1, EVX1, MTF1, ZNF232, TBXT, HOXC8, RNF10, FOXA3, HOXD4, ILF3, HOXB2, ZMIZ2, ZFP91, RBPJ, ZXDB, ARID3A, HOXC12, ZNF691, HAND2, ZNF446, MAFA, NFE2L2, MYRF, TFB1M, HDX, SOX17, HR, ZFP62, ZNF442, SP5, ZNF790, HOXD12, ZNF524, NFKB2, EGR1, TOX2, ETV2, ZNF419, ZNF25, ZNF45, ZFHX3, ZNF584, KCNIP4, ZNF676, FOXJ1, RORB, IRF3, TBX5, ZNF639, FUBP3, GATA1, ZNF740, ZBTB7A, SMAD7, TBX3, THOC1, RTL3, ZNF689, ZZZ3, PKNOX2, NKX6-2, ZBTB21, SNAPC4, ONECUT1, ZNF789, GPBP1L1, ZNF709, ZNF283, TP53, SPHK1, ZNF71, NOAZFP, HBP1, ZFYVE26, GATA3, ZNF582, TFE3, ZNF609, ZNF428, NFXL1, POLR2C, MYT1L, HEY2, FOXD4, GLIS1, FOXJ2, PAX8, FIZ1, FOXE1, IFT57, TEAD4, SCMH1, DLX5, ZNF117, TCF4, BLZF1, ZNF587, ZNF507, CNOT3, TSC22D3, ZNF146, MEIS2, ZNF696, ZNF804B, REST, EHF, GATAD1, ZDHHC20, GSC2, BRD7, SOX13, CALCOCO1, ZNF596, SP3, GMEB1, ZC3H11A, CEBPE, ZNF577, FOXN1, MITF, CAMTA2, POU6F1, YBX2, ZNF74, ZNF407, TBX21, ZBED4, MAF, SOX11, FOXD1, BCL3, ZNF614, KLF7, RUNX2, ZNF398, ZSWIM3, GLIS2, ZNF410, ZFP14, PRRX2, SIX4, SOX15, ZNF513, MED17, ZNF432, ZNF775, NEUROD1, ZNF568, ZNF687, ZNF621, LEF1, ZNF558, ZSCAN32, ZNF695, HOXB7, ZNF221, NKX2-8, KLF3, CNBP, HCLS1, PROP1, SPIC, ZFY, YEATS4, OLIG1, ZRSR2, ZNF8, ZSWIM1, SKP2, ZNF530, CBFA2T2, CREB1, WNT1, RCOR2, ZMIZ1, ZNF274, NFYA, ZNF319, ZNF780B, ZNF254, ZNF555, ZNHIT1, TBX4, DMTF1, ZFP42, RBL2, ZRANB3, ZNF761, BMAL2, ZSWIM7, RBSN, NFX1, SALL4, ZNF532, BCL7B, ZNF670, POU6F2, ZFP30, ZNF181, HES2, ZDHHC24, TCF7L1, ZFPL1, ZNF174, FLII, NHLH2, PRDM5, ZSCAN10, SPIB, MYOD1, ZNF547, ZKSCAN4, LMO4, DDX1, RPA3, RELA, ZNF154, INSM2, ZNF517, ZNF552, TOX, ZFYVE16, MEIS3, E2F3, ZNF492, ARX, ZNF281, ZMYND8, NKX2-2, TFB2M, ELF2, ZNF197, PBX4, HOXB8, RBBP8, LITAF, TBX2, ZNF664, PAX7, ZNF454, PLAGL2, ZDHHC16, LHX5, ZNF672, ZNF160, ZMAT4, RNF6, ZNF133, EDF1, CBFB, PAWR, ZCCHC2, TULP4, KLF15, AHCTF1, ZBTB20, ZNF777, ZNF101, HIVEP1, POU5F2, PGR, NSD2, BATF, TNF, PRDM15, ZNF526, ZNF423, ZDHHC4, ZMAT1, HNF1A, ZBTB3, ZNF496, ZDHHC8, RAX, LZTFL1, FOXP2, JUND, HOXA3, EWSR1, ZNF416, SERTAD2, ZBTB11, NOTCH3, ZFP90, SOHLH2, HOXD11, HOXA6, HOXC10, ZNF791, IRX3, FOXK1, ALX4, ZC3H14, ZNF536, LMO7, HMG20B, ZNF503, ZNF706, PAX3, ZNF311, ZNF184, SRF, SOHLH1, HOXC9, ZNF24, TFEC, ZNF763, YY1, HOXA5, DLX4, POU3F2, DLX1, NR1I3, KLF9, HOXD8, ZNF140, ZNF527, ZHX3, HIVEP3, ZNF257, ZHX1, MEIS1, ZNF429, ZC3H10, IRX4, FERD3L, HLTF, HOXC6, VAX2, BBX, NUCLEOLIN, FOXM1, ZNF286A, ZC3H12A, CREBZF, ZNF624, CARHSP1, BAZ2B, ZNF688, THAP11, ZNF599, ZNF284, ZNF521, ZDHHC11, FOXO1, CGGBP1, RBBP5, POLR2F, ISL2, EBF3, PML, PAX5, MAFG, ZBTB1, DBX2, ZNF414, SHH, RNF2, ZNF141, TBL1X, ZNF622, TAL1, MTERF3, ZBTB37, ZNF214, NOTCH2, ZBTB39, SUPT20H, LMX1B, ETV1, TCF21, HLF, ZC3H7A, BARHL2, NPAS1, TFAP4, EBF4, DBP, IRX5, ZNF543, ZCRB1, ZBBX, HOXD3, SUPT4H1, MTA3, SIN3A, ZFX, ZNF76, PRRX1, TRIM21, ARID5A, LHX3, ZNF534, TFDP2, SIX3, ZNF347, NR2C1, ZNF649, NEUROG3, PLAG1, ZBTB2, ZCCHC4, ZNF17, TCF19, HOXD9, ZNF180, OSR2, TCF20, HOXA4, ENO1, ZFYVE28, ATF7IP, RBMS1, MEOX1, SNAPC2, LHX4, ETV4, ZNF823, FOSL2, ZDHHC2, ATF4, ZPR1, POLR2E, ETS1, FOXD4L1, ELK4, ZFYVE27, ZNF7, ZFP64, ZC3HAV1, PHF21A, SOX3, MED23, ZFP28, ASH2L, GLI3, SLC2A4RG, ZNF628, LDB2, LDOC1, NR1D1, ZNF581, LCOR, BAZ1A, ZNF615, BARX1, MYCBP, EMX1, ZNF430, NAB1, SATB1, IRF6, DDIT3, ZNF30, PTF1A, YAP1, KLF16, DMRTC2, NKX2-5, ZNF519, MEOX2, ZIC3, TCFL5, ZNF320, TP73, ZNF671, NR0B2, CDX4, ZNF586, SOX4, ZNF557, RHOXF2B, NR1I2, ELK3, ZNF34, ZNF589, ZNF79, TUT7, ZNF576, ZNF644, ZNF546, ZNF773, ZNF420, ZMAT3, TFEB, CARM1, EN1, ZNF287, ZNF248, ARID4A, SCRT1, ZNF417, POU2F1, SMAD6, ZNF765, HSFY1, NFIL3, SCML1, GON4L, ZNF516, CREB3L1, FEV, ELK1, SP1, ZNF675, PA2G4, GPBP1, ZNF354A, FOXI1, ZNF485, IRF5, FOXB1, RXRB, ATOH8, VDR, ZNF224, GABPA, FOSL1, ZNF444, NR2F2, HEY1, ZFHX4, HESX1, FOXN4, ZNF571, TRERF1, RELB, ESX1, ZFHX2, ZFYVE21, ZNF583, ZNF620, ZGPAT, MIER1, ERBB2, SMAD3, MED26, ZNF813, ZDHHC22, ZBTB7B, ZNF91, NR2E1, ZSWIM5, ZNF233, ZNF580, ETS2, CREG1, ZNF613, NOTCH1, CIZ1, IKZF1, ZNF770, ZNF787, NKX2-1, LHX2, ZBTB14, MYT1, ZNF35, ZNF600, CBX2, ZNF426, IWS1, ZDHHC17, ZNF750, ATF2, E2F8, NHLH1, FOXL2, CREBBP, ZC3H7B, HLX, KRABD5, ZNF564, ZNF783, TRPS1, SP110, MN1, ZNF677, PTTG1, RNF141, RLF, ZNF630, ZNF655, SIX5, RPA1, TSHZ1, VEZF1, XPA, INSM1, TSLIG1, ZNF16, NRL, ZNF256, ZC3H15, TFAM, SMAD5, NR1D2, CERS6, MKX, HAND1, SNAPC1, ZC3H6, RAD9A, DLX6, OLIG2, DMAP1, ZBTB44, ZNF607, HEYL, ZNF549, ZMYND11, E2F2, TCF25, E2F5, MNT, PLAGL1, ZNF2, UHRF1, ZNF165, SMAD4, ZKSCAN7, RFXAP, ZNF273, KLF11, MORC3, ZNF449, ZNF329, ZNF551, NFE2L3, ZNF132, TFCP2L1, ARNT2, ZBED5, HOXC4, ZNF626, PITX2, ZNF341, ZNF177, ZBTB22, IRX2, MMP3, ZNF638, BRPF1, NEUROD6, HDGF, SP8, ZCCHC17, ZNF461, ZNF33A, SCYL1, ZNF396, ZBTB41, TOP2B, MORC4, ZNF354C, TGIF2, IRF9, ZNF480, ZMYM3, NFIB, TAL2, EOMES, ZNF84, GLIS3, CLOCK, HOXB9, POLA1, TWIST1, ZC3H12C, FUS, ZNF493, CERS3, RORC, ZIM2, SCML2, PSMB4, ZNF317, MTERF2, FOXF1, ZNF43, PARP1, IFI16, NR3C2, SOX7, ZNF200, ZNF579, SOX9, ZNF567, TBX19, ZNF33B, IKZF5, ZNF574, ZNF800, HOXA2, CREB3L3, MAPK1, KAT7, SALL1, SIM1, MED16, ZC3H13, IRF7, ZNF121, BATF2, BNC1, HES5, MSC, ZNF155, ISL1, ZNF641, E2F4, ZNF213, PAX2, HOXA7, ZBTB4, MXD1, NFATC2, ZCCHC12, SP7, ZNF771, BARX2, HOXC5, ZNF169, ARRB1, ZNF425, SOX10, ZMYM5, ZFP36L1, ZNF207, ZNF438, ZNF708, TRAFD1, NFYB, BAZ1B, ZNF70, MLXIP, CBLL2, RBPJL, ZKSCAN2, FOXJ3, ZNF394, GSC, NFATC1, BAHD1, ZMYND15, PNN, FOXN3, ZNF501, MSS51, STK16, TSC22D1, STAT3, JUNB, ZNF488, CEBPD, DMRT2, ELF1, ZDHHC14, ZFP69, SPEN, ZNF431, GABBR1, HIVEP2, ZDHHC5, ZNF678, ZNF75A, ZNF611, ZNF623, ZNF324, EPAS1, AKNA, MXD3, NR4A2, ZNF780A, JDP2, ZNF468, HOXB4, FOXP3, MIXL1, PHOX2A, ZRANB1, POU2F2, ZNF263, ZFPM1, MAPK8IP1, ZBTB43, ZNF219, ETV3, HOXB3, RORA, ZNF792, CITED1, ZNF782, FOXL1, ZNF746, PCNA, MBD1, ARID1A, MORC2, MECP2, LYL1, ZNF124, RREB1, ZNF275, SNAPC3, GATA2, HOXA1, ZNF195, DMRTA1, ZBTB24, SOX8, ARID5B, ZNF469, ZNF264, KLF12, ZBTB26, ZNF490, ZNF556, ZNF345, FOXC1, FOS, FOXA1, KLF13, MAFB, ZNF202, NKRF, IGHMBP2, STAT5A, CEBPA, ASCL1, LMO2, ZNF550, ZNF404, ZSWIM2, ZNF32, ZC3H8, RB1CC1, NR2E3, ZNF512B, ZNF692, ZNF606, STAT1, LBX2, MED7, ZNF683, RNF24, RFX4, TFIP11, HIF1A, HES6, ECD, SETDB2, HSF1, GSX1, RFX2, ZSCAN16, ZNF595, BMAL1, ELF4, RARA, PDX1, ZSWIM6, SAP30, ZNF26, ZNF518B, JUN, MLXIPL, CC2D1A, ZMYND12, ZFYVE19, TEAD1, TLX2, MEF2B, ZBTB48, NFATC4, GATA4, ZNF185, ZNF343, ZNF451, ARHGAP35, VSX1, NFIC, FLYWCH1, ZSCAN31, SATB2, THAP1, ZNF10, ZFP2, ESR1, ZNF711, ZNF20, GATA5, WIZ, MEF2A, ZNF157, HOXA11, ZNF358, KLF10, PKNOX1, MYF6, GRHL1, NR5A2, ZMYM4, IRF8, ZRANB2, MAZ, POLR2J, ZNF383, ZNF250, ZNF253, MTF2, SNAI1, JARID2, DPF2, NOTCH4, ZNF226, MXD4, TRIM13, TBX20, PHOX2B, CTCFL, NKX3-2, ZNF528, HOXD1, ZNF646, ZNF669, ZBTB5, TBX10, ZNF629, ERF, PURA, TFCP2, ZNF610, MAFK, ZDHHC18, ALYREF, ZDHHC6, ZKSCAN5, EGR3, ZC3HC1, GCM1, GATA6, OTP, ZCCHC7, ZNF766, ZCWPW1, ZNF682, ETV5, ZNF714, SALL3, NRF1, ZBED2, SPZ1, GTF2I, PAX1, ZBTB35, SOX14, CBY1, NEUROD4, MSX1, PRDM8, CERS2, ZNHIT3, CDT1, ZNF83, FOXQ1, ZNF680, ZSCAN18, PBX3, ZNF667, CHURC1, SP2, ETV3L, FOXD2, ZNF575, VAV1, ZNF619, LMO3, ZNF462, ZBTB17, NEUROD2, SMAD9, ZNF326, PRDM16, ZNF217, ZFR, FOXP4, MED14, POU4F1, ZBTB18, ZNF331, TRIM28, VTN, ZNF585A, MLX, HOMEZ, ZC3HAV1L, ZNF510, NFE2, IRX1, ZNF784, ZMYM1, ZNF479, TEAD2, ZDHHC19, FIGLA, DLX2, SMAD2, ZCCHC8, SOX5, SNAI3, SMAD1, ZNF594, TBX22, EMX2, SPI1, NR3C1, ZNF22, ATF1, ZBTB7C, AEBP2, ZNF710, ZSCAN4, EP300, BCL11B, LHX9, HHEX, LIN54, ZCCHC3, PHF2, ZNF318, SP4, ADNP, ZNF215, HSF4, TRIM14, SMO, DENND4A, ZNF384, IRX6, ZIM3, UTF1, ELOF1, ZNF573, GLI1, NFYC, HMX2, PATZ1, ZNF772, ZC3H3, HOXB13, ZNF346, STAT2, ZNF540, RXRG, ZSCAN26, TFAP2A, ZIK1, ZBTB40, CTBP1, NR1H2, PRDM10, TBX15, SIN3B, TGIF1, LIN9, OLIG3, ZHX2, CRX, ZFP36, ZCCHC14, RHOXF1, DZIP3, ZNF229, ZNF500, MEF2D, TFAP2B, DMRT1, ZNF366, ZNF37A, HOXC11, ZFP41, OVOL2, NFE2L1, TBX1, MIDEAS, ZBTB10, ZDBF2, ZNF337, HSF2, ZNF497, HMBOX1, MYC, ZNF12, NKX2-3, POU3F1, TEAD3, HES4, DRAP1, ZNF18, RRN3, L1CAM, ZFAND1, ZEB2, ZNF19, HES1, DNMT3B, PRDM1, ZNF225, NFIA, ZNF143, SOX21, ZNF57, ZMYND19, FOXF2, BCLAF1, GZF1, FOXD3, ZNF81, PHTF1, MYNN, CDK5RAP2, ZNF114, ZBTB16, ZNF365, NR0B1, BTAF1, NR1H3, IRF2, NR2F1, POU5F1, RFX5, RARB, ZNF668, ASCL2, KLF17, ZNF182, ZNF511, KMT2A, ZNF627, RFX1, TCF15, ZMAT5, HOXA9, ZNF804A, ZDHHC23, ZNF395, ZNF625, ZNF85, BARHL1, POU2AF1, ZNF333, ZFAND5, NR2F6, TCF7, ZC3H12D, ZNF234, ZNF266, CIC, ZNF350, ARNT, EN2, ZNF92, ZNF544, ZNF776, ATF7, USF2, CEBPB, ETV7, NKX6-1, GLI2, MTA1, CTCF, MGA, STAT6, PRDM14, ZNF205, ZNF189, PITX3, BCL6B, ZSCAN20, LHX1, DMRT3, WNT5A, SCRT2, GTF2H1, ZNF134, NR2C2, GATAD2B, ZNF222, ZNF335, CBFA2T3, DACH1, ZFP1, PPARG, CREBL2, ZNF559, ZNF529, HOXB5, RARG, USF1, MLLT10, ZNF211, PRDM4, RUNX1, ZFAND2A, ANKRD1, FOSB, ZBTB6, PRKDC, ZNF684, SRY, ZSCAN1, FOXP1, ZBED3, FUBP1, CXXC1, OGG1, ZNF148, NFKBIA, FOXN2, OTX1, JAZF1, FOXC2, ATF5, RCHY1, FOXK2, ZNF3, RBAK, ESRRG, NR1H4, ZNF491, SIX1, ZNF774, HOXD13, ZBTB25, PURB, NR4A3, ZNF701, BSG, ZBTB47, ESR2, SREBF2, SERTAD3, KLF14, ZNF267, UBP1, ZDHHC3, ELF5, ING4, THRB, ZNF367, CHD5, TBX18, ZNF292, ZNF593, ZNF618, ZFAND6, GATAD2A, ZFYVE9, ZNF135, RUNX1T1, MESP1, SMARCA4, STAT4, ZBTB12, BASP1, ESRRB, HOPX, ZIC2, ASH1L, DMRTB1, LRRFIP1, NANOG, NPAS4, GRHL3, TCF3, ZNF570, ZNF721, NFKB1, HMGB2, ST18, AIRE, FOXO4, RBCK1, CAMTA1, GLI4, NPAS2, GCM2, TFDP3, RFXANK, ZSCAN9, RBL1, THAP7, NEUROG2, HSFX1, CTBP2, ZNF598, ZNF334, TBL1Y, ZNF302, VENTX, ZNF322, IKZF4, BPTF, AFF3, POU4F3, E4F1, ZNF100, ZNF484, ZKSCAN1, PHTF2, TFAP2C, ZNF106, NFAT5, ZNF77, ATF3, ZNF433, HOXD10, ATF6, AR, NAT14, ZNF354B, ZNF704, ZCCHC10, BCL2, ETV6, ZNF654, TUT4, ZNF44, PITX1, TRIM22, FOXG1, CEBPZ, CITED2, SIX2, ERG, ZNF80, ATOH1, E2F7, ONECUT2, ZNF138, ZNF418, SEBOX, PAX6, MORC1, ZFAND3, ZNF707, RUNX3, PBX1, BCL11A, ZNF572, ZCCHC13, HES7, ZNF514, GCFC2, ZZEF1, ZNF747, ZNF230, LZTS1, ZNF445, MSX2, ASCL3, ZFP36L2, ZNFX1, ADNP2, REL, KLF8, ARID3B, CEBPG, ZNF764, ZNF235, TEF, UBN1, ZNF436, ZNF142, RXRA, GFI1B, SOX6, XBP1, NBL1, HIF3A, MYBL2, ZNF304, ZMYND10, ZNF597, VPS72, HOXA13, WNT11, ZNF653, NFRKB, ZNF175, FOXA2, CREB3L4, CERS5, ZNF554, ZNF473, OVOL1, MYBL1, MED27, SLC25A37, MAEL, POU3F3, TRIM27, ZDHHC12, ZFPM2, ZFP69B, ZNF502, ZNF439, TCF12, LHX6, BACH2, ZNF562, HMG20A, PAX4, HELZ, ZNF566, BCL6, ZNF608, ZFYVE1, HNF4G, NFIX, HSF5, IRF1, ZNF681, PHF5A, CIITA, CASZ1, SPDEF, ZNF561, PPARA, ZNF14, ZCCHC9, ZNF660, ESRRA, SIM2, ANKRD30A, ZNF441, HOXA10, PREB, HNF1B, MYCN, AHR, PCGF6, ZKSCAN8, SAP30L, MEF2C, ZBTB32, GTF2IRD1, MYCL, ZNF799, EBF2, DNMT3A, ZNF391, ZDHHC9, ZNF99, ZNHIT2, SNAPC5, FOXE3, ZNF212, TFAP2D, TCF23, ZNF778, ZDHHC7, HOXC13, ZNF440, HNF4A, GSX2, ZKSCAN3, ELF3, IKZF2, ZSCAN29, ZNF486, ZNF483, MNDA, TBX6, ZNF107, ZNF136, ZNF112, RFX3, GRHL2, ZNF227, POU4F2, MYOG

Column: pnas.2426742122.sd02.xlsx-ColonCancer_CompE_LS_MARINa_res-Suplementary_Data_2_Master_regulator_analysis
Genes (117): USF1, RUNX2, FOXO3, HIVEP3, ZFHX3, ZBTB4, ZNF675, ZBED2, ZSCAN31, TOP2B, ZNF623, MMP3, ZNF570, SMAD4, ZNF630, MTF2, BPTF, AKNA, ZFP14, ENO1, SCYL1, PBX1, MLX, CBFA2T2, FOSL2, ZKSCAN1, ZNF462, ZNF84, ZNF782, POLR2E, SOX9, ZMYND8, CBFA2T3, GTF2IRD2, E4F1, SETDB2, SREBF1, PRDM8, ZFYVE28, TFE3, ZNF19, BARX2, PATZ1, ZSCAN16, ZMYM2, ZNF117, NOTCH1, JARID2, ZNF564, PURA, ZBTB7A, NFKB2, ZNF695, BAZ2B, ZNF234, AFF1, ELF1, ZMIZ1, ZNF141, TFCP2L1, ZBTB10, ZBTB20, ZNF500, ZSCAN29, BCL11A, MTERF2, ZNF91, ZMYND19, TSHZ1, PHF2, ZNF248, ZKSCAN4, FOXA3, ZC3H11A, ZNF644, E2F1, ASCL2, ZNF627, NR0B2, ELF3, LYL1, DACH1, REL, GRHL2, ZNF638, THAP7, ZNF99, MYB, ZNF503, ZNF567, ZBTB39, BMAL2, ZNF573, ZC3H12A, ZNF514, ILF2, ATOH1, ZSWIM5, ZNF577, NFAT5, ZNF350, ZNF449, KRABD4, RB1CC1, SPHK1, ING4, EPAS1, TUT4, ZNF513, LCOR, RFXAP, SOX4, DNMT3A, PLAGL1, TF, ARNT, HDX

Column: pnas.2426742122.sd04.xlsx-qPCR_primers-Gene
Genes (10): NOX1, DLL4, DLL1, IGFL2, RETNLB, GAPDH, EMP1, HES1, ATOH1, MUC2

Column: pnas.2426742122.sd04.xlsx-gRNAs-Gene_target
Genes (5): CUL5, UBE2F, NAE1, SENP8, ATOH1
